Gene lists read by software from the paper's tables and supplementary files (Rummagene). Names were converted to human gene symbols, whatever the organism studied; row order is not kept.

Genes (5): VEGFA, KDR, RB1, TP53, ACTB
Column: mmc1.docx-0-Gene

Paper: PMC12022696
